Source: Rummagene, which extracts columns of genes from supplementary tables. Genes are given as human symbols even where the study used another organism, and not in the table's order.

Genes (205): CERT1, SLC25A29, SOX13, RNF2, SAMD1, SGPL1, PTK7, SLC25A16, CCT6A, NRBP1, POLRMT, DTX4, CRMP1, LETM1, MFSD1, RIPK4, OR2C3, REST, FGD1, ETV1, DCAF4, NFE2L3, PPM1H, SMAGP, TSPAN9, PHKA1, SALL4, MBOAT1, PGM2, ZBTB39, APOE, TIAM1, L1TD1, APOC1, ZNF71, HIC2, SLC16A10, WDR55, RRP1, DLG3, YRDC, SLC5A6, TENT5B, BACH1, VSIG10L, CBLL1, UGCG, TUFT1, CPVL, DNAJB6, NLRP2, CMTM4, TFAP2C, BCL9, PNN, CREBL2, AKAP1, PEX5, ETNK1, PATZ1, TCF15, G2E3, AXL, KCTD15, PAIP2B, SDC3, PCBP2, TMEM150A, CHST12, ZNF263, VSIG10, ZNF578, DAPK1, VPS37C, HELLS, PPHLN1, ALDH16A1, LRP4, OGDHL, MAN1C1, SCAMP5, MMP24, FAM234A, CBX3, CORIN, SNX27, PTPN12, SLC66A3, MYCN, DNAJA2, FGFR2, SIPA1L2, ZNF320, SARS2, ETV5, STOM, CPXM1, TMEM170A, PLEKHG3, CENPA, DERA, ATN1, POSTN, SOCS4, KIF7, PEMT, FNDC4, DPPA4, PIM1, ZDHHC18, SAMHD1, RBM25, FGGY, FBXO28, COL4A2, TOMM7, RCC2, MYCL, FBXO45, GNL3L, AEN, CNNM3, LYPLA1, GTF2I, LRP6, RAB11FIP1, PFKL, DUSP16, PELO, NSMAF, CCND2, ZNF566, HUNK, HSPA4, LGALSL, ZNF589, TLE3, TEAD4, WDHD1, MAP7D2, TULP3, HTR2A, MSTO1, ITPK1, MYBL2, MIIP, KIF26A, MDN1, AGL, ZNRF3, CSNK1E, SCUBE2, ZFP82, EPHB4, DPYS, PREX1, TNRC6C, SLC25A44, INPP4A, EML4, KPTN, M6PR, LMO4, ZNF318, CHST2, BICD1, RUSC1, PRR5, MTFR1, SEMA4C, LIN28B, STK35, FZD8, FGF18, LDLRAP1, ABL2, ARFGEF1, RPUSD3, ASH2L, VAV2, KHDC1, TBCD, AEBP2, INO80D, RPL28, NCOA1, IGSF3, ATP13A2, DLG5, PTPRU, TGIF2, PRKAB2, UPP1, ACVR2B, TTC39B, TUSC3, PCOLCE2, ZNF710, C2CD5, SNX24, INPP5F, ZNF300, EIF4EBP2, ITM2C, FGD4
Column: 41419_2019_1493_MOESM3_ESM.docx-0-Genes_Coexpressed_with_Oct-4
Caption: genes (Selection criteria: R2 > 0.6, P = 0.001, log2 fold change > 2; **Supplementary table**)  Supplementary Table

Paper: PMC6425043
